Source: Rummagene, which extracts columns of genes from supplementary tables. Genes are given as human symbols even where the study used another organism, and not in the table's order.

Genes (8): VCAM1, EHD3, ICAM1, TNFRSF1A, PECAM1, CDH5, TNFRSF1B, EDN1
Column: main.nxml--Gene_name
Caption: G2 led to a significant increase of the endothelial activation markers ICAM1 and VCAM1 (**Table 1**)  Differential gene expression in transgenic mice expressing APOL1 under a nephrin promoterLog2FoldChangeVCAM1ICAM1EDN1EHD3CDH5PECAM1TNFRSF1ATNFRSF1B

Paper: PMC10209455
